Source: Rummagene, which extracts columns of genes from supplementary tables. Genes are given as human symbols even where the study used another organism, and not in the table's order.

Genes (16): CASP8, CAV1, FADD, GRB2, MAP3K3, SOS1, TAB1, TAB2, TDP2, TNF, TNFRSF1A, TNFRSF1B, TRADD, TRAF2, TRAF5, TRAF6
Column: 1755-8794-3-19.nxml--TNF
Caption: ng/ml TNFα and the samples were collected every 15 or 30 minutes (0~8 hrs, **2**)  Statistics of the TNFα-induced protein-protein association networks of HUVECIKKβTNFR1RIPTRAF6IRAK1

Genes (6): ECSIT, IL1R1, IL1R2, IL33R, PELI1, TOLLIP
Column: 1755-8794-3-19.nxml--IL-1
Caption: ng/ml TNFα and the samples were collected every 15 or 30 minutes (0~8 hrs, **2**)  Statistics of the TNFα-induced protein-protein association networks of HUVECIKKβTNFR1RIPTRAF6IRAK1

Genes (6): BCL10, CD14, IRAK1, IRAK4, PELI2, TIRAP
Column: 1755-8794-3-19.nxml--MyD88-dependent_TLR-4
Caption: ng/ml TNFα and the samples were collected every 15 or 30 minutes (0~8 hrs, **2**)  Statistics of the TNFα-induced protein-protein association networks of HUVECIKKβTNFR1RIPTRAF6IRAK1

Genes (6): IRF3, TANK, TBK1, TICAM1, TLR4, TRAF3
Column: 1755-8794-3-19.nxml--MyD88-independent_TLR-4
Caption: ng/ml TNFα and the samples were collected every 15 or 30 minutes (0~8 hrs, **2**)  Statistics of the TNFα-induced protein-protein association networks of HUVECIKKβTNFR1RIPTRAF6IRAK1

Genes (14): CYLD, IRAK3, NOD2, PTPN11, RNF216, SARM1, SIGIRR, SOCS1, TMED1, TNFAIP3, TNIP3, TRAF4, TRAFD1, UBE2N
Column: 1755-8794-3-19.nxml--Negative_regulators
Caption: ng/ml TNFα and the samples were collected every 15 or 30 minutes (0~8 hrs, **2**)  Statistics of the TNFα-induced protein-protein association networks of HUVECIKKβTNFR1RIPTRAF6IRAK1

Genes (52): BCL10, CASP8, CAV1, CD14, CYLD, ECSIT, FADD, GRB2, IL1A, IL1B, IL1R1, IL1R2, IL33R, IRAK1, IRAK3, IRAK4, IRF3, MAL, MAP3K3, MYD88, NOD2, PELI1, PELI2, PTPN11, RNF216, SARM1, SIGIRR, SOCS1, SOS1, TAB1, TAB2, TANK, TBK1, TDP2, TICAM1, TIRAP, TLR4, TMED1, TNF, TNFAIP3, TNFRSF1A, TNFRSF1B, TNIP3, TOLLIP, TRADD, TRAF2, TRAF3, TRAF4, TRAF5, TRAF6, TRAFD1, UBE2N
Column: 1755-8794-3-19-S1.XLS-Biological_process-Gene_Symbol; 1755-8794-3-19-S1.XLS-Molecular_function-Gene_Symbol; 1755-8794-3-19-S1.XLS-Cellular_component-Gene_Symbol
Caption: the proteins of interest were selected to construct the protein pool. We first selected 2**1**  Additional file 1Supplementary Table S1. The Gene Ontology annotations (biological process, molecular function, cellular component) for the 60 proteins of interest are shown in the xls file  Click here for file

Paper: PMC2889840
